Paper: PMC8100334
Source: Rummagene, which extracts columns of genes from supplementary tables. Genes are given as human symbols even where the study used another organism, and not in the table's order.

Column: Table_5.XLSX-Figure_S4_DriverNet_rslt-Unnamed_1
Caption: genes were found consistent between NEM-Tar and DriverNet for the CMS4 subtype of CRC (**Supplementary Table 5**)  Click here for additional data file
Genes (75): ADAM12, PCDHA1, COL12A1, SLA2, ZNF835, RYR3, TTN, LAMA1, PCDHB8, COL4A5, CACNA1E, FZD10, ZNF347, ZNF486, CAMK2B, DCHS2, FGFR3, CTNNA2, VAV1, APOB, SCN2A, PCDHA6, ZNF676, NEFM, ZNF813, ACTA1, GNAZ, KIT, NEB, CNGB1, PAPPA, ITGB2, PCDHGB2, ARNT2, GNAI1, ITGB7, UGT1A9, SLC26A3, COL27A1, MMP9, NOX1, GNG7, NCAM1, ITGAM, PCDHGA1, PCDHA3, RXRG, PLXNC1, FCGR3A, PCDHGA5, C3, LAMA2, ZAP70, COL4A6, TMOD1, TNC, CDH23, MMP2, ANK2, KRT5, GNAO1, RYR1, COL5A1, IGF2, ITGA7, GNG4, RYR2, IL7R, LRP2, ZNF43, IRS2, FN1, PIK3CG, SVEP1, KCNH2

Column: Table_4.xlsx-Sheet1-Unnamed_1
Caption: and TP53 were prioritized as the 2nd and 3rd for EMT subtype in GC (**Supplementary Table 4**)  Click here for additional data file
Genes (32): DMD, WAS, ACAN, PCDH18, SORBS1, FAS, KIT, MNDA, PAG1, CDH3, LAMA5, DLC1, OAS3, ITGA4, CDH1, GLI3, NCOA3, C3, PRKCI, GSTM3, GNG11, SYDE1, ZNF844, CEMIP, COL11A1, PRKCG, COL6A3, PTPRC, COL12A1, TNC, CCR5, TP53

Column: fgene-12-608042.nxml--S-genes
Caption: network regulating the CMS4 subtype of CRC (Figure 5B). Based on the WIG calculation (**Table 3**)  WIGs assessing the impact of single perturbations (kinase only) on EMT in CRCKRASCTNNB1TGFBR2PIK3CABRAFERBB4
Genes (6): TGFBR2, KRAS, CTNNB1, PIK3CA, BRAF, ERBB4

Column: Table_3.xlsx-Table_S3_DawnRank_rslt-Table_S3_Predictions_of_driver_genes_for_the_CMS4_subtype_of_CRC_and_EMT_subtype_of_GC_using_DawnRank
Caption: GLI2, two TFs in our regulatory network, were also ranked among the top 5% (**Supplementary Table 3**)  Click here for additional data file
Genes (1526): MYH7B, KCNK9, OTUD7A, CDKL2, SSBP2, EBF1, PDE4C, SYTL1, ETV1, IL2RG, MEF2C, MYLK, TPO, FBLN2, FZD2, MYH10, DAPK1, IRAK3, PCDHGB6, GLI1, NES, EGR2, AKAP7, ZNF793, APBA2, SLC7A8, TYMP, IL36R, SIGLEC11, ZNF549, CLCA1, BDNF, NOD2, TBX21, PLTP, UGT2B7, NLRP3, SLC3A1, HCN1, UNC5A, EPHA7, TNFRSF10C, CHN1, ARHGAP30, CAVIN1, LCP2, KLKB1, PPP1R12B, QKI, CACNA1H, ITGB7, MYL9, GJA3, PTGER3, PDE7B, NOS1, IL9R, SYDE1, F10, SESN1, FZD7, C4A, FSTL3, SSTR2, PTHLH, RGMB, KCNQ5, NPR3, SLCO1B3, CCR8, CBR3, COL6A1, SCUBE1, KLRB1, DNM3, FABP1, CYP24A1, SELE, S1PR4, NR2F1, GRM8, SESN3, CXXC4, PCDHA10, CPT1B, SLC6A3, ARHGEF6, MMRN1, VLDLR, ARHGAP28, ARHGEF17, SOX11, ADCY5, FBLN5, DLX5, PDE3A, CACNB4, TNXB, SERPINE1, SALL1, MLF1, SRMS, CYP2C18, POMC, HSPB3, APLNR, SGK2, MTTP, ABCB4, GDF10, SI, ADORA3, BCHE, SPART, LEFTY1, TRAF3IP3, ELF5, ARHGEF25, FBN1, SYN3, PRSS1, LDOC1, NLRP2, NGF, PTGIS, CNTNAP2, FZD9, COL9A2, SALL2, TUBB3, DNM1, MPDZ, CAP2, NPTX2, RSPO1, ZNF415, SGCA, AXIN2, CFH, SIX4, IGF2BP3, CASP1, CD74, FCGR3A, NTRK3, HSPA2, ADAM8, NPY1R, MFRP, ABCA1, PACSIN3, EDNRA, CGNL1, KLC3, PRKCQ, RPRM, CNKSR2, SCG3, PCDH19, ENPP2, MYH4, KCNH2, PTPRU, CYSLTR2, RBP4, DCLK1, MSX1, OPRL1, CFHR3, RIMS1, INHBB, ZNF208, GRIN2B, FMOD, CD19, ITIH4, NEFM, CREB3L3, PROC, CD1B, KLK3, ADAMTS10, GABRA4, ARHGAP9, IRS2, EDIL3, FCER1A, CALD1, PLXNA4, SPI1, DSG3, EPHB1, TRPC4, AVPR1A, TGFB2, ZNF667, DHH, SYNM, NRCAM, HOXA5, PMP22, MICB, UNC13A, MFAP2, SULT1E1, PCDHGC4, CSF3R, SMO, MEP1A, NOTCH3, NUAK1, SCNN1G, DKK1, MMP3, GRM4, ZNF569, CD3G, HRH2, CFP, TFEC, PCDHGB1, IKZF1, C3AR1, ZIK1, MARK1, CARD11, CKMT2, ZNF454, NLGN2, PEG3, PTPRT, IL18R1, GRIK2, CASKIN1, FGF13, KCND3, PLCB1, PAPSS2, FCGR2B, PCDHGB2, COL11A2, CPT1C, ZNF610, TNFRSF8, GRIK3, ZNF85, MEIS1, DRD2, ARHGAP6, CD96, ZAP70, PCDHB16, DCX, DNAH10, ANTXR1, SNX32, LAMA3, IL1R1, PGR, MX2, ARHGAP22, COL4A6, ADAMTS1, SCEL, EOMES, OTX1, PTGS2, NAP1L2, PRKD1, RASA3, NCAM2, HOXA2, TUBAL3, MATN2, KLF8, LTF, CBLN2, PTP4A3, LYZ, LRP12, SVEP1, SOX5, ANKRD6, PTGFR, PRF1, TMEM47, TACR1, KPNA7, PTPN13, SLIT3, ZNF256, KLHL13, TCF4, KCNE1, TRIM29, MAP1A, PTH1R, TRIM54, ITGB2, PAX5, ONECUT2, RGS1, WASF3, NRG1, MST1, KRT17, MADCAM1, BMPR1B, EREG, ARHGEF4, ACP5, TBX20, GHR, ZNF625, ZNF154, NPHS1, CNTFR, RASGRP2, KLK6, CACNA2D1, GJA5, EPHA3, KCNJ8, MGAM, IL33R, TLR6, SDS, AOX1, NFKBIZ, ITIH3, SDCBP2, ABCD2, PLA2G4A, GUCA1B, ANXA1, EGR3, MYH11, DNAH3, DRD1, OSR1, TBX18, KCNN2, ADAMTS6, ZIM2, ZNF229, ABCC6, LAMA2, PCDHGB7, MAST1, MYOCD, MAPK10, APOB, CTSG, FPR2, WNK4, AKAP12, CRYAB, COL1A1, CDH15, CDKN2A, ALDH1L1, LAMA5, ALPL, ITGAM, CTNNA2, ROR2, UGT1A6, KCNH6, HOXC5, IL1RN, VCAM1, RASGRF1, H2AC4, COL9A1, EPHB3, PPEF1, TUB, KIF5C, TREM2, CYP2C19, CD8B, SMYD1, EXTL1, COL15A1, KCNH4, FN1, AKR1C1, RGS13, GPR18, DPP4, KCNJ15, CFI, GFRA1, CAPN12, GPR37, HSD11B1, ABCC2, NPFFR1, MMP13, TNNT2, VWA2, DCLK2, CRMP1, SEMA3D, ACAN, SMARCA1, RUNX3, GRIA3, KCND2, PDGFD, CBX2, CD84, TERT, PRKG1, CYP27C1, PCDHA7, PRKG2, ABCG5, CPA6, ZNF530, FOXA1, IL1R2, FRAS1, CLCN1, ALDH1A3, PDE6B, CACNG4, WNT11, UNC5D, SYTL5, MYCN, F7, DNAH5, ADRA2A, IL17RD, KLF12, SV2B, CTTNBP2, ZNF439, SEMA6B, RET, EDNRB, ICOS, ROBO1, EDA2R, KIT, RASGRF2, USP2, PI3, VCAN, CHRDL2, DIRAS3, RGL3, GAMT, MAPT, HOXB4, ZNF334, KCNH8, UNC5C, LMOD1, SLC2A14, PCDHA4, APBB1IP, MSC, TAGAP, EPHA4, SCG2, ROBO3, CD86, CDH19, MUC2, F5, REG1A, KLRD1, JAML, CACNA2D3, ATOH1, TACR2, PTPRN2, PANX2, NELL1, ADAMTS17, RAB34, NEFH, HABP2, PTPRS, FMN2, TGM3, CD36, PCDH8, LMX1B, DMBT1, BTK, EMID1, GRIN1, FGFR3, ECEL1, DOK6, COL27A1, DGKB, HLF, VTN, ZCCHC12, MNDA, RGS4, PDE9A, MMP9, KCNQ4, ZNF671, MAP1B, MS4A1, RGS6, PDE1B, GABRB3, HOXB9, ADAMTS13, ANKRD1, MYO18B, PDE1C, STOML3, DNER, HSPA4L, LZTS1, HTR4, FLT4, TRPV6, KCNA6, CHRM3, ADGRB1, CSF1R, KLRC2, SOX2, POU2F2, SHROOM2, PCDH9, MEOX2, UPK1A, DHRS2, GRIP1, TNS1, SP140, HCK, PROS1, PAK3, COL18A1, PCDH17, PPBP, DOCK2, PCDHGA3, CLDN16, RYR1, CD200R1, EFEMP1, NINL, RDX, ZNF287, BIK, COL6A2, IL1B, ZNF626, BACH2, REN, ACAP1, PCDHGA12, HBA1, THRB, ZNF134, SLC26A3, DYNC2H1, KCNA5, GABBR1, MAL, APLP1, NRP2, CNGA1, PCDH10, KLF4, KCNA3, PRKCB, SYT2, WIF1, PPP2R2C, DYNC1I1, ALPP, MCHR1, SYT1, MEIS3, ADAMTS7, CD40LG, MGP, EYA1, TIMP3, CLCN4, SLC11A1, DGKI, SFRP2, ADAMTS2, NR4A2, KLK13, CDH11, CNTNAP3, LTK, EDN3, FSTL1, KCNG3, OGDHL, BTLA, PCDHB8, ELAVL4, AGAP2, HCN2, FZD10, SFRP4, APBB1, TFPI2, GRIK5, EPB41L3, COL17A1, SYT5, CALCR, PIGR, MEP1B, ZNF829, UGT1A10, FZD8, EBF3, TRPS1, PER3, GLRB, KRT1, XDH, IL6R, ABCB1, SCN8A, CD28, MME, MYO16, ZNF418, PLCL2, HSPA6, CD163, NGFR, SIGLEC9, PCDHAC1, COL5A1, PLCG2, SIRPG, HP, SPTBN5, INHA, PGM5, BRSK2, TRPM6, IGFALS, MPP1, IL6, FYN, EFNB3, C3, DACT1, CCL23, FBLN1, HCLS1, BGN, DCHS1, ROS1, UBXN10, ADAM12, KRT7, PLA2G3, ACSL6, RAB3C, BOC, ITGA10, PDGFRB, PNOC, PLAU, AVPR2, EFHD1, DPYSL4, NCAM1, CD1E, PCDHA2, FERMT2, TNFSF4, MS4A2, ZNF257, PTPRZ1, PLCB2, FRY, SKAP1, LTBP3, TNFAIP6, GLIS3, CACNA1F, CCL11, GSTA2, COL5A3, RECK, GBX2, EHD3, SCN2B, SCML2, HIF3A, MAGEH1, GPNMB, KCNG1, CDH26, STON1, S100A9, NRK, UBE2E2, ZEB1, MITF, GSTM3, ADA2, SORBS1, MATK, NR1H4, P2RY6, DZIP1, NID2, SOX17, PCDHB6, AZGP1, GPR65, ATP8A1, UGT1A9, RTN4RL1, PBK, KCNMA1, RYR2, PRICKLE1, SCN2A, BDKRB1, AKT3, WNT9A, ANK2, DMD, KRT16, EFEMP2, CHI3L2, PCDHGA10, CCL26, ZFP28, LUM, LSP1, SERPINF2, TLL1, GUCY1A2, ADAMTS19, IL22RA2, LEF1, CCR2, FLT3, SHANK1, PIK3CG, TAS2R38, CHRNA1, DNAJB5, PCCA, FGFR2, KCNJ12, SLC34A2, MXRA5, DLX3, EYA2, GRP, TLR4, NTNG1, NAT2, CACNA1A, CCR3, CCL2, MYT1, TEK, GUCY1B1, ALDOB, PCDHA3, ZNF300, COL7A1, PRKAA2, GPC2, MYBPC1, CCL25, IL24, DCN, COL8A2, PCDHGA2, ADGRB2, HAPLN1, TFF1, COL14A1, PCDHB3, ABAT, SCN3B, KRT15, COL4A4, NLRP12, PTCH2, CA9, IL16, PDE10A, TLR9, ZFPM2, SEC31B, MX1, IL2RB, NTRK2, TF, FCGR1A, PTGIR, ABCG2, COL8A1, HDAC9, PRICKLE2, KIF5A, DNAH1, ZNF813, NTS, FGFR1, RGS2, FOLH1, ITPKA, KCNJ5, PRPH, SNAI2, IPCEF1, ADAMTS12, CLDN18, SEMA3E, AXL, GAB3, PTPRN, GNAO1, CABP1, PCSK4, CMTM3, PAH, GAS2, EDN1, GZMK, TH, CBS, ESR1, ALOX15B, AP3B2, CSPG4, ADD2, CPEB1, PCSK1, HIC1, PCDHA6, PYGM, ZNF577, LMO3, RGL1, CD33, BCL2A1, GABRB2, TBXAS1, IGSF1, TAS1R3, IL11, GPR3, SV2A, NRXN1, CACNA1C, PSTPIP1, COL12A1, COL3A1, C1R, ITGB3, ZNF682, CD1A, COL19A1, DDR2, SNRPN, IBSP, FGF14, SPN, CLCA4, UCP2, PREX2, FSCN1, COL22A1, ADRB2, OSMR, EFS, CD72, GPSM1, COL10A1, SEMA6A, ADAMTS14, HOXD10, DOK3, SIRPA, LGI2, CYSLTR1, MMP14, IGF2BP1, PAPPA2, MMP1, ARHGAP10, FABP4, AKR1B10, MYO7A, ADAMTS8, TCHH, FLG, PKLR, CAMK2B, HTR7, WNT5A, BMP7, NRXN3, NDN, DNAH9, OR51E2, WNT10A, ZNF835, LILRB2, PGAP1, PEG10, KLK1, GAD1, CNGA3, THBS2, SEMA6C, PPP1R1A, PRG2, GATA2, P2RY13, CCL4, PCDHB5, SEMA3A, COL11A1, CLEC5A, HGF, EPHA5, CCL28, PLEK, NLRP1, SIGLEC7, PCDHGB4, HTR2A, COL5A2, RUNX1T1, SIGLEC10, F13A1, STAB1, PAX8, ZNF677, NKD1, DGKG, PCDHGB3, IL3RA, ADAMTS18, IL10RA, SLC4A3, PDIA2, ANGPT1, FADS2, ALDH1A1, FGD2, NPAS3, PCDHA1, DSC3, RAB31, CD22, LTBP1, DUSP5, FXYD3, SCNN1B, MSR1, PLXNC1, SPARCL1, ZNF568, EPHB6, IGF2, FYB1, TNFSF13B, SERPINB2, IQCN, ELAVL2, LIFR, PCDHGA1, MYH15, C1S, RAPGEF4, LRAT, RXRG, NCKAP1L, APOBEC1, CHIT1, ZNF423, MSH4, BEX1, NFAM1, PPP2R2B, CMKLR2, REM1, SHF, PDZD2, FAP, OBSL1, CACNA1B, STAP1, AR, MASP1, SDC2, LPL, TLR8, PCDHA12, VIP, CCR5, CTLA4, GFRA2, BATF, MAP2, ACTC1, P2RX7, SHC2, NCF1, SEMA6D, KNG1, ADAMTS4, PPP1R3C, ERN2, MSX2, PTPRD, AGT, CACNA2D2, CARD6, MGAT3, NTSR1, CHRM4, KCNQ3, COMP, PCDHA11, CR2, TRERF1, IL23R, WNT2B, RDH5, CEACAM3, RASSF2, ITGA11, PTPN5, GRIA1, LGR5, CYP3A4, ITGA9, FGA, ADAMTS16, CNTN2, EMILIN1, IFI16, AHSG, TGM2, PIWIL2, BNC2, AKR1C3, GABRA2, ZNF471, TTBK1, ANPEP, CHD5, PCDHB11, MAPK8IP2, CNTNAP1, TRPC1, NXF3, SIGLEC1, PCOLCE, PTPN7, MPZ, TREM1, ITGAL, NFASC, DUSP4, SLA2, TNFSF8, NR4A3, MATN3, CNR1, PCDHB13, ATP8B2, PDE1A, CYP1B1, SLC4A4, BPI, ATP1A3, CD1C, MYO3B, SAA1, ZNF773, GEM, TSHR, LRP4, CTSF, PRKAR2B, PCDHGA7, SCN4B, KIF17, PDZK1, DOK5, GRIN2A, DDC, MAPK8IP1, CX3CR1, ALDH3A1, MYO1F, FBXO2, TLR7, STAT4, RAET1E, ZNF528, ZIC5, ARHGAP25, GNA14, GZMA, PCDHA5, MMP2, PCDHB10, SELL, ZNF486, NR3C2, SPP1, ZNF665, TRPC6, PTPRR, SEMA3G, UNC5B, ZNF347, ABCC8, MCC, KRT81, DLG4, ZNF43, ITK, GIMAP5, DRP2, MYOM2, GNB4, DSG1, DAB1, LILRB3, SCN4A, HSD17B2, ADAM23, HOXD13, TAGLN3, KRT6B, ZFP37, TGFBI, CAMK4, PTGS1, CORO2B, TPM2, AQP5, PCDHB4, THBS1, RELN, COL4A5, MYH3, CES1, VAV3, KIRREL1, DAAM2, ADH6, MUC4, ALOX12B, MYO3A, PKNOX2, BMP3, NOS2, ANK1, KL, CHL1, TNFSF9, CAPN6, UGT2B15, ELN, IL12RB2, BST1, CD79A, SRGAP3, CHRNA3, TNFRSF19, GPR143, DKK2, RAP1GAP, TBX15, PPFIA2, GRPR, TMOD1, TFAP2C, PCSK5, SLC23A1, HPSE, VAV1, COL6A6, CA12, CYP7B1, CRTAM, TG, HPGD, RND2, SERPINA5, GATA3, PAPPA, FLNA, HOXD4, ABCG8, CBFA2T3, JAK3, AEBP1, SHE, MAP4K1, MMP10, PLAAT4, TNFRSF11A, MID2, CP, STX1B, LOX, NLGN1, ATP1B2, COL4A3, GRIA4, NLGN3, COL2A1, ISLR, CNTN1, PCDH7, NLRC4, DACH1, DDX43, PDGFRA, RORA, CR1, ALPK3, OBSCN, ENPP1, CARD9, MFAP5, CYP21A2, SULT2A1, DNAH6, LCT, COL16A1, DNAH2, IL13RA2, DKK4, TNFSF11, PRELP, PRKN, PYGB, DLGAP1, ADCY2, C1QB, RGS5, NOX1, KCNA2, ANGPTL1, TNFRSF9, ZFP82, CPS1, ALDH4A1, GNAZ, SYT3, RAC3, CD37, GCM1, TNC, ARHGAP4, JAM3, AKR1B1, TLL2, STARD8, GAP43, HHIP, DCHS2, CAMK1D, ZNF304, STXBP1, KRT5, PCDHB12, ME1, ABCC9, MPO, SERPIND1, PPARGC1A, F2, CTNND2, CXCL8, CD79B, SOCS3, DAZL, IQGAP2, CHRD, PCDHGA4, RTN1, CNTNAP3B, CHRNB2, FHL5, DUOX1, CSF1, SOX6, LAMC3, S100A4, NOX4, RGS9, PTPN22, GSTA1, CIITA, ROBO2, NRP1, MYOM1, SULT1A2, ADCY1, IGFBP1, TCL1A, ARHGAP20, HTR1D, SSTR5, KCNB1, THBS4, TTR, CNN1, CHN2, CEL, HPN, GDF5, ZNF790, GUCY1A1, ST6GAL1, DOK2, GPR161, GYPC, CDH23, SFTPA2, PIK3R5, GLI3, VIM, COL24A1, ZNF385A, KLRC1, ACTA2, AMIGO2, AIRE, PTPRC, KLK2, TIE1, NOVA1, OAS2, SERPINI1, P2RY12, SLC6A6, MMP16, SERPINA10, SCIN, CYBB, MYO5A, PLXNB3, SLIT1, TYRO3, CD2, MMP17, TGFBR3, CD180, APOE, ZNF354C, CLSTN2, KRT6A, LAMA1, CNTN3, ACVR1C, EGF, CELSR3, DTX1, RARB, C6, F2RL2, MLXIPL, TNN, FZD3, UNC13D, TIAM1, SALL4, AKAP3, RGMA, RASGRP1, ZFHX4, CETP, CA2, TBX3, MSI1, CAPN9, SOX10, CDH2, CNTN4, JAM2, CPA4, MPP3, TIMP4, KCNJ16, EYA4, PCDHB15, SLC1A3, DTX3, CDON, NAPSA, VEGFC, C4BPA, TLR1, TLR5, NBEA, ITPR1, SLC16A7, ADGRB3, PROX1, PRKCG, VWF, ULBP1, STX11, COL1A2, BLK, NR3C1, ACOX2, ADAM33, PENK, SLIT2, FBN2, CLEC10A, PXDN, LCP1, DNAH8, ISL1, GP1BA, TRO, FLNC, PTPRM, COL13A1, ITGBL1, CYTIP, C7, SH2D1A, CYP2B6, NRXN2, GPM6B, ZNF543, PIWIL1, WIPF1, CREB5, PYGO1, GLI2, PDE4B, DOC2A, COL6A3, LILRB1, ITGA7, ZNF660, ALOX5, PCDHB2, CLTCL1, ARNT2, HTR2B, KSR2, NCF2, DLG2, BEX3, OR2A4, BMX, KCNN3, TRAT1, DOCK10, FGD1, ASB2, ZBTB16, ZNF606, INHBA, TLX1, CACNA1I, CPXM2, PCDHGA5, CCN4, CD5, NEB, WNT8B, CACNA1E, SH3GL2, PTPRO, NT5E, ATP8B3, MSTN, FBXL7, TRPV4, MEFV, TLE2, SERPINB5, PAX9, ZNF80, IFIT2, RGS18, CD80, SELP, MOXD1, ZEB2, CYP3A7, ELMO1, PKIA, ST8SIA4, DUSP9, ARHGAP15, NFATC1, IL17A, SCN5A, TP63, LMTK1, ITGA8, ZNF90, HOXB3, SGCE, AMPH

Column: Table_3.xlsx-Table_S3_DawnRank_rslt-Unnamed_2
Caption: GLI2, two TFs in our regulatory network, were also ranked among the top 5% (**Supplementary Table 3**)  Click here for additional data file
Genes (493): ANPEP, ABCG2, HMGCS1, OAS3, AHNAK, PYGL, MAL, NINL, FZD8, MYO10, HELLS, FAR2, SELP, GPAA1, SEMA7A, STAB1, PKMYT1, MEF2C, GNAZ, SF3A2, MYH11, EVL, NNMT, DNM1, SORL1, MDM2, PTPRC, ARHGEF17, ITGA4, APOE, TNC, SGK2, TRIM24, ABLIM1, CXCL9, RAD51, CSF3R, P4HA1, HSPA4L, LRP3, PPP2R3A, MATN2, ARHGEF16, KIT, DST, PCDHB11, TP53, EPHA2, FZD1, ADAMTS10, FASN, LDB2, GTF2IRD1, PTPRK, SEMA3E, PJA2, ITGB2, UTRN, AKR1B1, ATP1B1, MYO1F, ACACB, FRAS1, CELSR1, SORBS1, COL4A1, HMGCR, MLXIP, TNS1, ICAM1, IRF1, PDGFD, COL6A3, ABCA1, ATP2A3, SVIL, SEMA6D, COL1A2, HCK, NOTCH3, PDE3A, LGR4, RAD54L, CENPF, IL22RA1, ALDH1A3, GZMA, KCNK15, PCDHB14, PIK3CD, ZFHX3, PKD1, PDPR, PRKCI, MAP3K1, EPHB2, APOD, NUP155, PLCB4, NFIA, BACE1, H2BC11, ANXA1, RPL23A, NOX1, SPTLC3, TNS3, NOS2, ENO2, PLA2G2D, MAP1B, CACNA1C, NR5A2, PEG10, NUAK1, STXBP1, CD163, ZNF347, LEF1, CR2, LTBP4, ADAMTS9, VEGFC, MMRN1, CELSR3, GBP1, ZSCAN18, HIF3A, PRKAR1B, PPAT, S1PR3, CENPE, ANXA2, SLC1A1, NOLC1, HTR1D, TRPS1, COL11A1, MNDA, ARHGAP24, PLSCR4, P2RY10, TLR4, PREX1, RIPK4, ITGB4, SERPING1, ESPL1, H1-5, PLEC, ADAMTS12, ASPM, CARD11, LDLR, ZWINT, PRF1, ATP8B2, CCL22, CPS1, TAGAP, SECTM1, TUBB2B, EIF5A, GEM, NLRP2, PYGB, SH3KBP1, TLN2, C4BPA, COL4A5, IL10RA, AQP5, SLC7A8, WAS, COL12A1, APLP1, CLCF1, GPSM3, ACHE, ABLIM2, CTSS, SLC9A1, ZNF844, IFIT3, NR4A1, TLN1, PPP1R12B, TGM2, COL4A2, MMP11, KIFC1, PCSK5, CEACAM5, DOCK10, BMP1, CAV1, ACE2, GLI3, CNTNAP2, FLNA, FMNL1, GFRA1, LIFR, COL5A1, FRY, ECM1, ABCC9, PBX1, SYDE1, SLC7A7, POU2F2, MAN2B1, UNG, NEK2, ZNF606, KCNJ3, COL27A1, KCNJ8, MYH10, ZEB2, CCR5, ERBB3, ZNF256, SSTR1, LAGE3, WNK4, ZNF486, RBP4, LAMA5, EDNRA, MPDZ, ARAP3, HOXA11, ARHGAP25, CACNA1H, MUC4, CD44, CLCN4, PTCH1, ZNF813, PLCB3, SLIT3, GNG11, IFIT2, ITPR1, HOXA4, ADAM10, EXO1, PTPRJ, FSTL1, CCR2, CTLA4, MKI67, EDIL3, TNFRSF19, ZNF43, CHI3L1, NID2, KRT17, PCDH18, EPHB3, FGFR1, RHPN2, ITPKB, FBLN2, ARFGEF2, RBM42, ZNF331, DCHS1, LGALS3BP, E2F7, NLRP1, PLXNC1, GSN, TGFBR3, FMOD, LRP8, SPRY1, CPXM2, VWF, GEMIN4, NR1I2, PDGFRA, TEF, NDUFS6, ITPR3, TLR8, ACAN, CHRM3, COL3A1, CDH3, NPR1, ZNF415, WNT5A, CYP7B1, PTGS1, DMD, TJP1, IQGAP2, TEAD4, A2M, CENPB, FBN1, COL5A2, RALY, TLX1, DOCK2, C3, PARVB, PER2, LPL, CLCN5, PRKAR2B, MSN, TOPBP1, KCND3, SERPINA1, ADAMTS4, TCF21, ANP32E, AKAP12, FZD3, LIMA1, ZNF121, PSMB8, NEBL, PRICKLE2, TACR2, PLCH1, PCDH7, EVI2B, DACT1, SERPINE2, JUNB, PPP1R13L, MEP1A, NGFR, CD84, HABP2, PRKCG, EPPK1, SPAG16, TTK, CFH, MYLK, PLXND1, ADCY9, BUB1, CFTR, ID1, ADCY3, FAS, CYP51A1, SI, C7, ZBTB4, SMC4, DCN, ZNF93, NR4A3, TROAP, HSP90AA1, TRIM2, BCL11B, PTPRN2, CORO1A, TOP1MT, CCL8, PAG1, SPRY4, PIGT, ZEB1, CHDH, SMAD9, NCOR1, MYBBP1A, RTN4R, ACTN1, XDH, LAMA4, DAB2, NDN, WASF3, PXDN, CDH11, CFI, KLF5, LY86, GATA3, ABCD1, LCP1, HTRA1, VWA2, ELMO1, CRMP1, MCM3, ABCB1, MRC1, CELSR2, KCNS3, COL15A1, MST1R, DMBT1, BMPR2, TUBA1A, PCDH17, KIF18A, SPDEF, POMP, TGFB2, SLIT2, VCAN, MYO5A, DSC2, PDE4A, TNFRSF11B, MOXD1, HDAC5, CD1C, MTHFD1L, ITGAV, EPS8, MID2, SVEP1, PRKG1, ARHGEF15, ROBO1, CDH1, IRAK3, PLK1, GNB4, EFEMP1, TBXAS1, FOXP4, TPI1, SLC9A3, TNXB, PFKP, NFATC4, SLCO3A1, MYBL2, PLAU, SERPINF1, CD3E, SEMA3A, TRIP6, NLGN2, SATB1, BOC, TNFRSF11A, LRP5, CTNNAL1, ZNF358, PRELP, PCDHB13, F13A1, ZNF423, IL1R2, MSR1, PLCB1, LRIG1, PHKA1, SOCS3, SHC2, FHL2, TRIO, CCT2, SPAG5, ETS2, DLC1, LIPG, EPB41L1, MUC1, GSTM3, IL17RD, RARB, MYOCD, SMTN, BCL6, TBXA2R, TFPI2, TGFBI, ZNF649, PRKDC, FGD4, ST8SIA4, SNRPN, LRP4, EPB41L3, TNFAIP3, CDCA7, MMP19, FLNC
